Paper: PMC9841614
Gene lists read by software from the paper's tables and supplementary files (Rummagene). Names were converted to human gene symbols, whatever the organism studied; row order is not kept.

Column: 12957_2023_2891_MOESM1_ESM.xlsx-Table_S1-Table_S1_Primers_used_in_qPCR
Caption: RNA of tissues was efficiently extracted with the EasyPure® RNA Purification Kit (Transgen Biotech, ER70**1**)  Additional file 1: Table S1. Primers used in qPCR
Genes (8): CCL20, CSF3, CXCL8, CXCR1, FOS, OSM, SELE, TNFAIP3
